Source: Rummagene, which extracts columns of genes from supplementary tables. Genes are given as human symbols even where the study used another organism, and not in the table's order.

Genes (9): FPR3, FPR2, NOS3, FOXP3, FPR1, IL1R2, NPR2, AR, SP140
Column: 41392_2023_Article_1496.nxml--Gene_name
Caption: and methylation modification has long-lasting effects on elevated chemoreflex sensitivity and hypertension in adult rats.48**6**  Main studies on DNA methylation in obstructive sleep apnea syndrome (OSAS)/intermittent hypoxia (IH)FOXP3AOEsIL1R2ARNPR2SP140eNOSAce1AgtFPR1FPR2FPR3

Paper: PMC10211313
